Gene lists read by software from the paper's tables and supplementary files (Rummagene). Names were converted to human gene symbols, whatever the organism studied; row order is not kept.

Genes (6): HCFC1, HDAC1, NFAT5, NUP98, OGT, RAE1
Column: cells-09-01666.nxml--Gene
Caption: [24], the histone methyltransferase MLL1 [28], and the histone deacetylase HDAC1 [47] for NUP98-HOXA9 (**Table 1**)  List of validated NUP98-HOXA9 interaction partners found in the biotinylated fraction of NHA9-BioIDNUP98CRM1/XPO1RAE1NFAT5KMT2A/ MLL1HCFC1HDAC1OGTCREBBP/p300

Paper: PMC7407662
